Paper: PMC11984345
Source: Rummagene, which extracts columns of genes from supplementary tables. Genes are given as human symbols even where the study used another organism, and not in the table's order.

Column: JMV-97-e70203-s010.xlsx-Sheet1-Unnamed_1
Genes (597): A1BG, A2M, ABI3BP, ACAN, ACE, ACTB, ACTC1, ACTN1, ACTN4, ACTR2, ACTR3, ADA2, ADAMDEC1, ADAMTS13, ADAMTSL4, ADGRG6, ADIPOQ, AFM, AGT, AHSG, AK1, ALB, ALCAM, ALDOA, ALDOB, ALOX12, AMBP, ANG, ANGPTL3, ANPEP, ANTXR2, ANXA11, ANXA5, ANXA7, AOC3, AP2A1, APCS, APMAP, APOA1, APOA2, APOA4, APOA5, APOB, APOC1, APOC2, APOC3, APOC4, APOD, APOE, APOF, APOH, APOL1, APOM, APP, ARF3, ARF4, ARFIP1, ARHGDIA, ARHGDIB, ARPC1B, ARPC2, ARPC3, ARPC4, ARPC5, ASH1L, ATP2A3, ATP5F1B, ATRN, AXDND1, AZGP1, B2M, B3GNT2, B4GAT1, BCHE, BIN2, BLMH, BPGM, BST1, BTD, C1QA, C1QB, C1QC, C1R, C1RL, C1S, C2, C3, C4A, C4B, C4BPA, C4BPB, C5, C6, C7, C8A, C8B, C8G, C9, CA1, CA2, CACNA2D1, CADM1, CALD1, CALM1, CAP1, CAPN1, CAPZA1, CAPZB, CAT, CAVIN2, CCL14, CCL5, CCT3, CCT8, CD109, CD14, CD163, CD36, CD44, CD47, CD5L, CD84, CD9, CD93, CDC42, CDH1, CDH13, CDH2, CDH5, CDKL3, CEACAM5, CELA2A, CETP, CFB, CFD, CFH, CFHR1, CFHR3, CFHR4, CFHR5, CFI, CFL1, CFP, CHL1, CILP2, CLEC3B, CLIC1, CLU, CMPK1, CNDP1, CNN2, CNTN1, COG4, COL18A1, COL1A1, COL6A1, COL6A3, COLEC10, COLEC11, COMP, CORO1A, CORO1B, CORO1C, CP, CPB2, CPN1, CPN2, CRHBP, CRISP3, CRKL, CRP, CRTAC1, CSF1R, CSK, CSRP1, CST3, CTBS, CTSB, CTSZ, CTTN, CUTA, CYB5R3, DBH, DBNL, DCD, DEFA1, DMTN, DNM1L, DNM2, DPEP2, DPP4, DSG2, DTNB, ECM1, EEF1A1, EEF1G, EFEMP1, EHD1, EHD3, EIF4A1, EIF5A, ENG, ENO1, ENO2, ENPP2, ERP29, EXTL2, F10, F11, F12, F13A1, F13B, F2, F5, F7, F8, F9, FAH, FAP, FBLN1, FBLN5, FBN1, FCGBP, FCGR2A, FCGR3A, FCN2, FCN3, FERMT3, FETUB, FGA, FGB, FGFBP2, FGG, FGL1, FHAD1, FHL1, FKBP1A, FLNA, FLT4, FN1, FSD1, FSTL1, FUCA1, G6PD, GALE, GANAB, GAPDH, GC, GDI1, GDI2, GGH, GLIPR2, GNB1, GNPTG, GP1BA, GP1BB, GP5, GP6, GP9, GPI, GPLD1, GPX1, GPX3, GRB2, GRN, GSN, GSR, GSS, GSTO1, GSTP1, H2AC4, H2BC12, H6PD, HABP2, HBB, HBD, HBG1, HGFAC, HK1, HLA-A, HLA-B, HLA-C, HP, HPR, HPSE, HPX, HRG, HSP90AA1, HSP90AB1, HSP90B1, HSPA1A, HSPA5, HSPA8, HSPB1, HSPE1, HSPG2, HYOU1, ICAM1, ICAM2, ICAM3, ICOSLG, IDH1, IDH2, IGF2, IGF2R, IGFALS, IGFBP2, IGFBP3, IGFBP4, IGFBP5, IGFBP6, IGFBP7, IGLL1, IGLL5, IL1RAP, ILK, INHBC, IQGAP2, ISLR, ITGA2, ITGA2B, ITGA6, ITGB1, ITGB3, ITIH1, ITIH2, ITIH3, ITIH4, ITLN1, JCHAIN, KIAA1958, KIF2A, KLKB1, KNG1, KRT1, KRT10, KRT14, KRT16, KRT2, KRT5, KRT6C, KRT9, LAMP1, LAMP2, LASP1, LBP, LCAT, LCP1, LDHA, LDHB, LECT2, LGALS1, LGALS3BP, LGALSL, LILRB5, LIMS1, LMAN2, LPA, LRBA, LRG1, LRP1, LTBP1, LTF, LUM, LY6G6F, LYVE1, LYZ, MAN1A1, MAN2A1, MASP1, MASP2, MBL2, MCAM, MDH1, MDH2, MEGF8, MIF, MINPP1, MMP2, MMRN1, MMRN2, MRC1, MSN, MST1, MTPN, MYH9, MYL6, MYL9, MYLK, NAGLU, NAP1L1, NCAM1, NCAM2, NEO1, NID1, NME1, NNT, NOTCH3, NRGN, NRP1, OAF, OGN, OIT3, OLFM1, ORM1, ORM2, OSMR, P4HB, PARK7, PARVB, PCOLCE, PCSK9, PCYOX1, PDIA3, PDIA6, PDLIM1, PDLIM5, PDLIM7, PEBP4, PEPD, PF4, PFKP, PFN1, PGAM1, PGD, PGK1, PGLYRP2, PGM1, PI16, PIGR, PKM, PLA2G7, PLEC, PLEK, PLG, PLS3, PLTP, PLXDC2, PLXNB1, PNP, PON1, PON3, POSTN, PPBP, PPIA, PPIB, PPP1CA, PPP3CA, PRDX1, PRDX2, PRDX3, PRDX5, PRDX6, PRG2, PRG4, PRKAR1A, PRKCSH, PROC, PROS1, PROZ, PSAP, PSME1, PTGDS, PTPA, PTPN6, PTPRF, PTPRG, PTPRJ, PTPRM, PYGB, PZP, QSOX1, RAB10, RAB11B, RAB1A, RAB1B, RAB27B, RAB5A, RAB6A, RAB7A, RAC1, RAC2, RALB, RAP1A, RAP1B, RARRES2, RASA3, RBP4, RCN1, RECK, RHOA, RNASE1, RNASE4, RNH1, ROBO4, RSU1, RTN4, S100A4, S100A8, S100A9, SAA1, SAA2, SAA4, SAR1A, SELENOP, SELL, SELP, SEMA4B, SEPTIN11, SERPINA1, SERPINA10, SERPINA11, SERPINA2, SERPINA3, SERPINA4, SERPINA5, SERPINA6, SERPINA7, SERPINB1, SERPINC1, SERPIND1, SERPINE1, SERPINF1, SERPINF2, SERPING1, SFTPB, SH3BGRL, SH3BGRL3, SHBG, SIRPG, SLC25A6, SLC2A3, SLC3A2, SLIT1, SNCA, SOD2, SOD3, SPARC, SPARCL1, SPP2, SRC, SRGN, ST13, STIP1, STOM, STXBP2, SULT1A1, SYTL2, TAGLN2, TALDO1, TBXAS1, TCN2, TF, TFRC, TGFB1I1, TGFBI, THBS1, THBS4, TIMP1, TKT, TLN1, TNC, TNXB, TPI1, TPM4, TREML1, TTR, TUBA1B, TUBA4A, TUBA8, TUBB, TUBB1, TUBB4B, TWF2, TYMP, UBASH3B, UBB, UBE2L5, UBE2N, UGP2, UMOD, UNC13D, UTY, VASN, VASP, VCAM1, VCL, VCP, VDAC3, VNN1, VTN, VWF, WDR1, YWHAB, YWHAE, YWHAZ, ZYX

Column: JMV-97-e70203-s008.xlsx-Protein_to_cluster_time-Unnamed_1
Genes (46): A1BG, ADA2, AGT, AMBP, ANPEP, APOC2, APOH, ARF3, AZU1, C1QA, C1QB, C2, C4BPA, C5, CD151, CFH, CFHR1, CHL1, COL18A1, COLEC10, CPNE3, CTBS, DENND3, DPT, EFEMP1, F10, FN1, FOLR2, GPI, GSN, HPX, HSPG2, IGF2R, IL1RAP, ITIH4, KRT5, MAN2A1, OAF, PEPD, PRDX6, PRG2, SERPINF1, SPP2, VASN, VWF, XPNPEP1

Column: JMV-97-e70203-s011.xlsx-Sheet_1-Unnamed_2
Genes (134): ACTR2, ADA2, AK1, ALOX12, ANXA11, ANXA5, ANXA7, APP, ARHGDIA, ARPC1B, ARPC3, ATP2A3, ATP5F1B, B4GAT1, CALD1, CAPZA1, CAPZB, CCT3, CCT8, CD36, CD47, CD84, CD9, CDC42, CMPK1, CORO1B, CRKL, CSK, CUTA, DBNL, DCD, DMTN, DNM1L, DNM2, EEF1A1, EEF1G, EHD1, EHD3, EIF4A1, EIF5A, ENO2, ERP29, FHL1, FKBP1A, FSTL1, GDI1, GNB1, GP6, GPI, GPX1, GRB2, GRN, GSS, HK1, HLA-C, HPSE, HSP90AB1, HSPA1A, HSPE1, ICAM3, IDH1, IDH2, IQGAP2, ITGA2, ITGA6, KIF2A, KRT14, LGALS1, LMAN2, LY6G6F, MDH2, MYL9, MYLK, NAP1L1, NNT, NRGN, OAF, PARK7, PDIA6, PDLIM5, PFKP, PGAM1, PGD, PGM1, PLEC, PPP1CA, PPP3CA, PRDX3, PRDX5, PRKAR1A, PRKCSH, PSME1, PTPA, PTPN6, PYGB, RAB10, RAB1A, RAB1B, RAB27B, RAB5A, RAB6A, RAC2, RALB, RASA3, RHOA, RNH1, RTN4, SEPTIN11, SFTPB, SH3BGRL, SLC25A6, SLC2A3, SNCA, SOD2, ST13, STIP1, STOM, STXBP2, SULT1A1, TALDO1, TBXAS1, TGFB1I1, TKT, TUBB4B, TWF2, TYMP, UBASH3B, UBE2L5, UBE2N, UGP2, UMOD, UNC13D, VCP, VDAC3
